Source: Rummagene, which extracts columns of genes from supplementary tables. Genes are given as human symbols even where the study used another organism, and not in the table's order.

Genes (12): CHD4, EXO1, EZH2, HLTF, MRE11, PARP1, PAXIP1, RAD51, RAD52, RADX, SMARCAL1, ZRANB3
Column: nihms956810.nxml--Factor
Caption: stalled forks such as PARP1, PTIP, or CHD4 restores fork protection in BRCA1/2-deficient cells (**Table 1**)  Simplified overview of factors whose loss restores fork protection and/or chemoresistance in BRCA1/2-deficient cellsMRE11CHD4PARP1PTIPHLTFSMARCAL1ZRANB3RAD52RAD51EXO1MLL4RADXEZH2

Paper: PMC6041132
